Paper: PMC2277405
Gene lists read by software from the paper's tables and supplementary files (Rummagene). Names were converted to human gene symbols, whatever the organism studied; row order is not kept.

Column: 1471-213X-8-21.nxml--HSC_22
Caption: in nRBCs, such as the HSC membrane receptor glycoprotein (GP) CD45 (Tables 1 and **2**)  Genes significantly upregulated in nRBCs shown by gene categorization according to functional association. From left to right, genes with a known role in HSCs, myeloid cell lineage, lymphoid cell lineage, other types of non-hematopoietic cells (germ cells, neuronal or cardiac progenitors) or genes with no known role in development. Genes highlighted in bold were verified by PCRFragilisZov3Neural (2)PTNTSP4Cardiac (2)ElfinPINCH1Unknown (8)β-PARVINFGD3FGD5IL1RAPL1CAMMSRATNFAIP8TSPAN6
Genes (17): SPI1, ITGAV, ALCAM, ITGA2, LYN, VAV3, ITGB3, ETS1, PTPRC, SELL, KLF2, BLNK, RGS18, FYN, SYK, CD200R1, ITGB2

Column: 1471-213X-8-21.nxml--Myeloid_17
Genes (10): ITGB3, SELP, SERPINE1, PDGFA, VAV3, PLCG2, ITGA2, CD200R1, CD36, SPI1

Column: 1471-213X-8-21.nxml--Lymphoid_10
Genes (6): TLR7, LECT2, HMOX1, LY86, IL1R1, LY96

Column: 1471-213X-8-21.nxml--Germ_Line_2
Genes (10): IL1RAP, THBS4, PTN, L1CAM, FGD3, TNFAIP8, FGD5, MSRA, TSPAN6, LIMS1
